Paper: PMC4971532
Source: Rummagene, which extracts columns of genes from supplementary tables. Genes are given as human symbols even where the study used another organism, and not in the table's order.

Column: srep30981.nxml--The_nearest_gene_to_SNP
Caption: frequent associated with aggressive behaviour, followed by chromosome 2 (GGA2) and chromosome 12 (GGA12) (**Table 3**)  SNPs with genome-wide significance effects of four aggressive-behaviour phenotypes measured traits in chickensSORCS2GPR78CPZHTTLOC101751961TET3LOC101750928SPCS1ARHGAP26SFMBT1CTNNBIP1CHST11LOC101751071LOC101751254UBE4BLOC101748541LOC101749211CRY1C1H12ORF23GPC4GPC3TLN2LOC421049RAB12AUTS2LOC419851
Genes (17): ARHGAP26 AUTS2 CHST11 CPZ CRY1 CTNNBIP1 GPC3 GPC4 GPR78 HTT RAB12 SFMBT1 SORCS2 SPCS1 TET3 TLN2 UBE4B
